Paper: PMC4054668
Gene lists read by software from the paper's tables and supplementary files (Rummagene). Names were converted to human gene symbols, whatever the organism studied; row order is not kept.

Column: gb-2014-15-4-r57-S6.txt--ENSG00000198712
Caption: found to interact with 245 distinct mRNAs (Additional file 5: Table S3; Additional file **6**)  Additional file 6: Table S4Structures of known and novel miRNAs ligated and sequenced (CLASH)  Click here for file
Genes (225): IMPDH1, TTPAL, E2F4, SAFB, NR1D2, TRMU, IDS, HAND2, CCT3, MYH9, CDKN1B, RPL27, ZNF230, COL1A1, TMEM127, TP73, PHIP, NUP188, PLXND1, CHP2, EEF2, RPL7A, WRAP53, FAM181B, APBB2, GIT1, CPEB2, BCOR, GPRIN1, SNRNP70, LURAP1, PGD, IFI27L1, FYN, GOLPH3L, ZNF484, CPD, ONECUT2, IER3IP1, ASH2L, SLC39A9, MEST, STRIP2, YWHAE, TBR1, ECH1, GMEB1, SLAIN2, DAB2IP, PIK3CD, KANK3, H1-4, ATP2B2, RALY, EIF4ENIF1, BRAP, WDR62, SMG5, U2AF2, NPC1, PRSS8, ZRANB1, MINK1, DLGAP5, ARF3, KIAA1549, GRIN3B, EIF3A, POMT2, TCAIM, PDGFRL, RUFY2, MAN2A2, POC1A, ZNF331, MAML1, COL5A2, SCAF1, RPL23A, ZBTB10, NIPSNAP1, KDM4B, XPO7, H2AC11, HOXD10, UBTF, HOXB6, ONECUT1, UQCRH, NRBP1, UIMC1, DROSHA, BTBD3, GSPT1, ADAMTS17, BCL2, MIER1, TMEM120B, ACIN1, RPS15A, SAP130, ATP5F1D, KMT2D, SPATA2, JUND, GAS6, EXTL3, ZNF337, AKAP17A, TTLL12, EIF4G2, HNRNPD, CA11, COMMD4, CKB, KDM1A, MAVS, E2F3, GAPDH, MYORG, LLGL2, ACTG1, XPO6, ZNF236, CHTF18, RPL5, ACSL3, NTPCR, RPL13A, PAK2, RXRA, TP53, PUSL1, FANCI, SLC25A17, OTULIN, SF3A1, RPL32, RNASEK, PKMYT1, ERLIN2, ZNF24, NDUFA9, EXOSC4, TRIM59, TNKS2, MRPL4, RPL13, ABL1, CTC1, MXD3, PSMG1, CPSF4, EFS, ZNF703, PGAM1, PATJ, HDAC4, H1-2, UBE2O, DICER1, NCAPD2, LRRC8A, OIP5, TCF19, SH2B3, ULK4, HNRNPR, FBRSL1, PPM1G, SHISA9, KIAA1143, UBA52, OSER1, HNRNPA1, EIF4A2, RAB5B, FAM149A, KHSRP, SEM1, FKBP9, MGRN1, RAPGEF1, EEF1A1, EPG5, TUBA1B, TMEM145, PRKAA1, SHPK, PTPRA, RPS5, VPS28, MTMR7, DENND4B, MTURN, OAF, PSMD11, JADE1, EZH2, SEC24C, PLEKHO1, CS, PABPC1, CDC37, DOCK6, TIMM13, FOXD2, RPS16, ZNF462, EIF3D, CBL, GXYLT1, MYPOP, DEK, ALG10B, ANKHD1, LTN1, DCAF1, CSNK2A1, FAM193A, COX5B, GTF3C6, RPL8, WNT5A, TMEM9B

Column: gb-2014-15-4-r57-S6.txt--MT-CO2
Genes (239): SPATA2, ERLIN2, EEF1A1, RBM8A, ZBTB10, MEST, H1-4, GAPDH, ATP2B2, CBL, GRIN3B, PUSL1, EXOC3L2, BOP1, YWHAE, GTF3C6, CPSF4, ONECUT2, DAB2IP, DOCK6, CPD, TUBA1B, XPO6, JADE1, CKB, PAK2, COX5B, RALY, MTMR7, PSMG1, SAP130, IFI27L1, VPS28, TIMM13, DICER1, GAS6, MT-ND1, PHIP, TTPAL, COMMD4, ULK4, E2F3, MINK1, EIF4G2, EIF3D, TAF15, UBA52, BTBD3, NUP188, MYPOP, WNT5A, NBL1, EZH2, UQCRH, UBTF, SLC39A9, SMG5, SAFB, COL1A1, ONECUT1, POMT2, SH2B3, ECH1, EXTL3, PATJ, PGD, UIMC1, TMEM145, ZNF331, MIER1, KHSRP, CPEB2, DENND4B, CCT3, BCL2, TUBB, RPS5, TBR1, SMCHD1, EIF4A2, ATP5F1D, ZNF337, MRPL4, NDUFA9, EXOSC4, MXD3, PTPRA, RAB5B, CDC37, ACIN1, ZNF484, ABL1, PRKAA1, VARS1, OSER1, EEF2, CS, RNASEK, TNKS2, IDS, GXYLT1, TP73, SLAIN2, RAPGEF1, DEK, ADAMTS17, S1PR2, HOXD10, KIAA1549, PRSS8, CHTF18, RPL32, CDKN1B, ALG10B, EIF3A, STRIP2, FBRSL1, MAML1, RPL7A, GIT1, HOXB6, HDAC4, KDM1A, TRIM59, CTC1, SNRNP70, HNRNPD, TMEM127, XPO7, NTPCR, PDGFRL, FYN, MTURN, SHPK, RPS16, KIAA1143, H2AC18, OAF, EIF4ENIF1, UBE2O, EPG5, IMPDH1, WRAP53, PLEKHO1, RPL8, ZNF283, ARF3, MAN2A2, CA11, GPRIN1, OTULIN, ZRANB1, RPL13A, HNRNPR, TTLL12, GSPT1, PGAM1, U2AF2, LURAP1, ACTG1, RXRA, GOLPH3L, TMEM9B, TP53, PKMYT1, IER3IP1, TMEM120B, PABPC1, HNRNPA1, MT-CYB, FAM149A, HSPA1B, PIK3CD, RPL13, RUFY2, TCF19, E2F4, ANKHD1, FOXD2, MT-CO2, FANCI, MAVS, ZNF24, LRRC8A, MYORG, TCAIM, H1-2, SHISA9, ZNF462, BRAP, HAND2, LTN1, LLGL2, NR1D2, RPS15A, FAM193A, NIPSNAP1, RPL5, NRBP1, TMEM185A, FKBP9, NPC1, NCAPD2, RPL23A, DCAF1, PLXND1, JUND, AKAP17A, WDR62, PPM1G, EFS, SLC25A17, MT-CO1, ACSL3, ZNF236, RPL27, SCAF1, ZNF703, DLGAP5, GMEB1, POC1A, DROSHA, MGRN1, MT-ND4, APBB2, KANK3, FAM181B, SEC24C, ASH2L, TIMM23, MYH9, BCOR, TRMU, PSMD11, COL5A2, KDM4B, CSNK2A1, SF3A1, OIP5
